Paper: PMC7501561
Source: Rummagene, which extracts columns of genes from supplementary tables. Genes are given as human symbols even where the study used another organism, and not in the table's order.

Column: JO2020-5943014.nxml--Gene; JO2020-5943014.nxml--Variable
Caption: Cox analysis, MYCN amplification, ARHGAP15, ABCA9, CCL19, SLAMF8, and CD1C could still predict prognosis (**Table 4**)  The Cox analysis on prognostic genes and MYCN in the GSE49710 cohortCoefABCA6SEPP1SLAMF8GPR171ABCA9ARHGAP15IL7RHLA-DPB1GZMAGPR183CCL19ITKFGL2CD1CMYCN amplification
Genes (14): ABCA6, ABCA9, ARHGAP15, CCL19, CD1C, FGL2, GPR171, GPR183, GZMA, HLA-DPB1, IL7R, ITK, SELENOP, SLAMF8
